Paper: PMC10039275
Source: Rummagene, which extracts columns of genes from supplementary tables. Genes are given as human symbols even where the study used another organism, and not in the table's order.

Column: neur.2022.0060.nxml--Clinical_diagnosis_TBI_vs_HC
Caption: of TBI, TBI severity, and radiographic TBI are described below and in detail in **Table 2**  Markers Discriminating TBI Clinical Diagnosis and SeverityBiomarkerIL-6IL-10HMGB-1IL-4IL-7IL-8TARCIL-5IL-16
Genes (6): CCL17, IL10, IL4, IL5, IL6, IL7
